Paper: PMC6194144
Gene lists read by software from the paper's tables and supplementary files (Rummagene). Names were converted to human gene symbols, whatever the organism studied; row order is not kept.

Column: 41598_2018_Article_33544.nxml--validation_with_qRT-PCR
Caption: LDA and TaqMan chemistry (order IDs for the examined genes are provided in Table **2**)  The left part of the table summarizes results from the screening stage for differentially expressed mRNAs over time using microarraysGene Symbol28VSTM1C17orf74ACBD7IDSCERCAMSYNDIG1FCRL6ZNRF3CA2TP53TG3CACNB3TGM6TMEM50BSLC8A1KLHL35SLC7A14COQ5SEC. 14L2FXNRIBC2DCLRE1AHNRNPCRFESDCTNNAL1SERF1AHIST1H2BFSELPLGSERPINE2LOC284454TUBB1ESAMZNF713
Genes (29): ACBD7, CA2, CACNB3, CERCAM, COQ5, CTNNAL1, DCLRE1A, ESAM, FCRL6, FXN, HNRNPC, IDS, KLHL35, RFESD, RIBC2, SELPLG, SERF1A, SERPINE2, SLC7A14, SLC8A1, SPEM2, SYNDIG1, TGM6, TMEM50B, TP53TG3, TUBB1, VSTM1, ZNF713, ZNRF3
